Paper: PMC12320358
Source: Rummagene, which extracts columns of genes from supplementary tables. Genes are given as human symbols even where the study used another organism, and not in the table's order.

Column: 12981_2025_782_MOESM3_ESM.xlsx-Sheet_1_-_results_full-Unnamed_1
Genes (104): ACE2, ADM, AGRP, ALCAM, AMBP, ANGPT1, AXL, AZU1, BOC, CCL15, CCL16, CCL17, CCL24, CCL3, CD163, CD4, CD84, CD93, CDH5, CEACAM8, CHI3L1, CHIT1, CNTN1, COL1A1, CPA1, CPB1, CSTB, CTRC, CTSD, CTSL, CTSZ, CXCL1, CXCL16, DCN, DECR1, EGFR, EPHB4, FABP2, FABP4, FAS, GLO1, GP6, GRN, HAO1, HAVCR1, HSPG2, IDUA, IKBKG, IL16, IL18, IL36R, ITGB2, KITLG, KLK6, LEP, LPL, LTBR, MARCO, MB, MEPE, MERTK, MMP12, MMP7, MPO, PGF, PGLYRP1, PI3, PON3, PRELP, PRSS27, PRSS8, PRTN3, PTX3, RARRES2, REN, RETN, SCGB3A2, SELE, SELP, SERPINA12, SOD2, SORT1, SPON2, SPP1, SRC, STK4, TEK, TF, TFF3, TFPI, TGM2, THBS2, THPO, TIMP4, TNFRSF10A, TNFRSF10C, TNFRSF11A, TNFRSF11B, TNFRSF13B, TNFRSF14, TNFSF13B, VEGFD, VSIG2, XCL1
